Paper: PMC8057892
Source: Rummagene, which extracts columns of genes from supplementary tables. Genes are given as human symbols even where the study used another organism, and not in the table's order.

Column: 6655685.f1.docx-1-Antibodies
Caption: Supplemental Table 1: protein searching parameters used in sequence database searching and protein identification. Supplemental Table 2: antibodies for protein expression using western blot. Supplemental Table 3: gene primers used for quantitative RT-PCR analysis. Supplemental Figure 1: flow diagram of the label-free quantitative proteomic analysis of proliferative endometrial. Supplemental Figure 2: quality check for protein extraction for label-free proteomic analysis. Supplemental Figure 3: biological process terms of substance metabolism enriched by GO analysis based on the differentially expressed proteins. Supplemental Figure 4: insulin-resistant female mouse model was established by high-fat diet induction for 16~20 weeks from the age of 8 weeks. Supplemental Figure 5: uterine insulin resistance was established in high-fat-induced insulin-resistant mice. Supplemental Figure 6: endoplasmic reticulum stress-related gene expression at the mRNA level in the uterus during peri-implantation  Click here for additional data file
Genes (19): IDH3B, IRS1, CTSS, TBC1D4, NDUFB8, SDHB, SOD2, SLC2A2, SLC2A1, SLC25A22, AKT1, MT-CO1, ATP5F1A, CSTB, SOD1, UQCRC2, SLC2A4, HSD11B1, ADAM10
